Paper: PMC3902427
Gene lists read by software from the paper's tables and supplementary files (Rummagene). Names were converted to human gene symbols, whatever the organism studied; row order is not kept.

Column: 1471-2164-15-30.pdf-22-MG_N_4
Genes (23): SLC22A12 KISS1 MAPK1 BDNF PPFIBP2 SLC1A1 NANS FASLG FLCN TPX2 LIMS1 OXTR STOM PPARD SPRR2G CDK1 NXPE2 CYP11A1 MYH7B CHD1L PER2 KCTD9 TNNC2
